Source: Rummagene, which extracts columns of genes from supplementary tables. Genes are given as human symbols even where the study used another organism, and not in the table's order.

Genes (45): ARSD, CABP1, CENPQ, CLDN16, CLTCL1, CNOT1, CREB3L1, CYFIP2, DCAF7, DIXDC1, ETFBKMT, GGA3, GOLGA6L2, GPATCH4, GTPBP6, HNF1A, HSH2D, IDE, IRF2, ITPRID1, LAMC1, LCMT1, LTBP4, MANEA, MAP2K3, MMP12, NFKB1, NOP16, OLFM1, OR4C5, PCDHGA9, PMS1, RBBP6, SHANK3, SHOX, SPACA6, STAU1, SULT1C3, TMEM43, TREH, TXNDC8, UNC93B1, VSIG10L, VWA3A, ZNF488
Column: pone.0116358.s005.xlsx-Sheet4-Unnamed_7
Caption: recessive, X-linked, high impact de novo mutations (S2 Table, **S3 Table**)  High impact High confidence intersection Variants.(XLSX)  Click here for additional data file

Genes (180): ADK, ADNP, ADSL, AFF2, AFF4, AGTR2, AHI1, ANK2, ANKRD11, APBA2, ARHGAP15, ARID1B, ARX, ASTN2, ATP10A, ATP2B2, ATRX, AVPR1A, BAIAP2, CA6, CADPS2, CAMTA1, CDH22, CDH8, CDKL5, CEP41, CHD7, CHRNA7, CHST5, CLTCL1, CNTNAP2, CNTNAP5, COP1, CSNK1D, CTNNA3, CTNNB1, CUL3, CXCR3, DAPK1, DCTN5, DDX53, DHCR7, DIAPH3, DLX6, DPP10, DPYD, EGR2, EHMT1, EIF4E, EML1, EPC2, EPHA6, EPHB6, ERBB4, EXT1, F13A1, FBXO33, FBXO40, FGD1, FGFBP3, FOXG1, FOXP1, FOXP2, FRMPD4, GABRB3, GALNT13, GLRA2, GNA14, GNB1L, GPC6, GPR139, GRID2, GRIN2A, GRPR, HDAC4, HEPACAM, HNRNPH2, HOXA1, ICA1, IL1R2, IL1RAPL1, IMMP2L, JMJD1C, KATNAL2, KCNJ10, KCTD13, KHDRBS2, KIAA1586, KMT5B, LAMC3, LRFN5, LRP2, MAP2, MAPK3, MARK1, MBD1, MBD4, MBD5, MDGA2, MECP2, MEF2C, MYO1A, NBEA, NCKAP5L, NF1, NFIA, NIPBL, NLGN1, NLGN3, NLGN4X, NOS1AP, NRXN2, NSMCE3, NTNG1, NXPH1, PCDH10, PDZD4, PECR, PINX1, PLCD1, PLN, POGZ, PPP1R3F, PSD3, PSMD10, PTEN, RAB39B, RAI1, RBFOX1, RBMS3, RELN, RGS7, RIMS3, ROBO1, RPS6KA2, SATB2, SCN1A, SCN2A, SDC2, SETD2, SEZ6L2, SH3KBP1, SHANK2, SHANK3, SLC16A3, SLC30A5, SLC38A10, SLC4A10, SLC9A6, SLC9A9, SNTG2, SOX5, SPAST, ST7, SYN1, SYNE1, SYNGAP1, TAF1L, TBC1D5, TBL1XR1, TBR1, TBX1, TERB2, TGM3, TLK2, TMLHE, TNIP2, TSC1, TSC2, TSPAN7, TSPOAP1, UBE3A, UBE3B, UBL7, UBR7, UPF3B, VPS13B, WNK3, XIRP1, ZSWIM5
Column: pone.0116358.s003.docx-0-GENE_SYMBOL
Caption: 182 genes known to be of relevance in ASD according to SFARI database [16] (**S1 Table**)  Candidate genes.(DOCX)  Click here for additional data file

Genes (58): CABP1, CAMKK2, CD177, CLDN16, DCP1B, DSPP, EPCIP, FAM153A, FCGR3B, GOLGA6L2, GOLGA8B, GOLGA8R, HBG1, HLA-C, HNF1A, HSH2D, HSPBP1, ICA1, ITPRID1, KRTAP2-3, KRTAP9-6, KRTAP9-7, LILRB3, LRRC37A2, LURAP1L, MAML2, MAML3, MANEA, MAP3K4, MMP12, MPRIP, MUC4, MUC5B, NANOGP8, NBPF10, NBPF15, NCOR2, OLFM1, OR2A1, PCDHA7, PLIN4, POTED, POTEI, PRAMEF11, PRH1, RGPD3, RPSA2, SERINC2, SPATA31F1, SRA1, SYN2, TREH, TTLL3, URI1, VMA12, ZFPM1, ZNF717, ZNF98
Column: pone.0116358.s004.docx-0-Gene_Name
Caption: recessive, X-linked, high impact de novo mutations (**S2 Table**)  Inheritance Models.(DOCX)  Click here for additional data file

Genes (12): AKAP3, ANKRD36, CNTN5, FCGBP, GOLGA6L2, MUC3A, OR4C3, OR4C5, OR8B2, OR9G1, TTN, ZNF705G
Column: pone.0116358.s004.docx-1-Gene_Name
Caption: recessive, X-linked, high impact de novo mutations (**S2 Table**)  Inheritance Models.(DOCX)  Click here for additional data file

Genes (6): GGA3, IRF2, SHANK3, TMEM43, TXNDC8, ZNF488
Column: pone.0116358.s004.docx-3-Gene_Name
Caption: recessive, X-linked, high impact de novo mutations (**S2 Table**)  Inheritance Models.(DOCX)  Click here for additional data file

Paper: PMC4315573
